Paper: PMC3098185
Source: Rummagene, which extracts columns of genes from supplementary tables. Genes are given as human symbols even where the study used another organism, and not in the table's order.

Column: 1471-2407-11-147.nxml--Genes
Caption: Univariate analyses indicated that promoter methylation of CALCA was significantly positively associated with PIK**3**  Promoter methylation of individual genes in NSCLC - multivariable models assessing PIK3CA amplification, smoking history, histologic type, and lymph node metastasis (OR† and 95%CI)CALCACDH1DAPK1EVX2PAX6RASSF1A
Genes (6): CALCA, CDH1, DAPK1, EVX2, PAX6, RASSF1
